Paper: PMC4673515
Source: Rummagene, which extracts columns of genes from supplementary tables. Genes are given as human symbols even where the study used another organism, and not in the table's order.

Column: ietp-25-1085.nxml--TLRs
Caption: response. A total of 10 human and 12 murine TLRs have been well characterized (**Table 2**)  Well characterized TLRs of mouse and humanTLR1TLR2TLR3TLR4TLR5TLR6TLR7TLR8TLR9TLR10
Genes (10): TLR1 TLR10 TLR2 TLR3 TLR4 TLR5 TLR6 TLR7 TLR8 TLR9
